Paper: PMC9886283 (part 208 of 238)
Gene lists read by software from the paper's tables and supplementary files (Rummagene). Names were converted to human gene symbols, whatever the organism studied; row order is not kept.

Column: Table1.XLSX-target_module_dn_symbol-Unnamed_167
Caption: Click here for additional data file
Genes (2473): AACS AAK1 AAR2 AARS1 ABCA3 ABCB9 ABCC10 ABCC6 ABCF3 ABHD10 ABHD17A ABHD2 ABI3BP ACAA2 ACACA ACD ACE ACE2 ACKR4 ACLY ACO2 ACOT9 ACP1 ACSF2 ACSM3 ACTL6A ACTN1 ACTR5 ACTR6 ACVR1 ACVR2A ACYP1 ADA2 ADAMTS2 ADAMTSL4 ADCY3 ADD1 ADGRE5 ADGRL4 ADH5 ADI1 ADIRF ADISSP ADRB1 ADSL ADTRP AFAP1 AFG3L2 AGBL2 AGFG1 AGK AGL AGO2 AGPAT4 AHCYL1 AIMP2 AK5 AKAP3 AKAP7 AKR1A1 AKR7A2 ALAD ALDH18A1 ALDH1A1 ALDH3A1 ALDH6A1 ALDH7A1 ALDH8A1 ALG3 ALG6 ALPK1 AMD1 AMFR AMOT AMT AMZ2 ANAPC15 ANGPT2 ANKMY1 ANKRA2 ANKRD26 ANKZF1 ANO2 ANP32A ANP32E ANPEP ANXA3 ANXA7 AOC3 AOX1 AP2M1 AP4E1 APAF1 APC2 APEH APEX1 APMAP APOL3 APPBP2 APRT AQP9 ARAP3 ARB2A AREL1 ARF1 ARF3 ARF4 ARFIP1 ARGLU1 ARHGAP19 ARHGAP26 ARHGAP33 ARHGEF12 ARHGEF15 ARHGEF4 ARID4A ARK2N ARL2 ARL3 ARL4D ARL6IP1 ARL6IP4 ARMC8 ARMCX4 ARPC1B ARPC3 ARPC5 ARPC5L ARPP19 ARRB1 ARRB2 ASAP3 ASB6 ASCL1 ASF1B ASH2L ASIC3 ASPM ASPN ASS1 ATAD2 ATF1 ATF4 ATF5 ATF6 ATG12 ATG4A ATG5 ATIC ATM ATMIN ATOSB ATP10B ATP10D ATP11B ATP1B1 ATP5IF1 ATP5MC1 ATP5MC2 ATP5MC3 ATP5ME ATP5MF ATP5MG ATP5MJ ATP5PF ATP6V0E1 ATP6V0E2 ATP6V1A ATP6V1B2 ATP6V1D ATP6V1F ATP6V1G1 ATPAF2 ATXN2L AURKA AURKAIP1 AURKB AVL9 AXL B2M B3GALT2 B3GAT3 B3GNT3 B4GALT7 B9D1 BACE2 BAG3 BAG6 BARD1 BASP1 BBIP1 BBLN BBOX1 BBS10 BCAP31 BCAS3 BCCIP BCL2L2 BCL7B BCL7C BCORL1 BCS1L BEND5 BEX4 BFAR BHLHE41 BICDL1 BID BIN1 BIN2 BIN3 BIRC5 BLCAP BLMH BLTP2 BLTP3B BLVRA BLZF1 BMPR1A BOP1 BRAP BRD3OS BRD8 BRINP1 BRIP1 BRMS1 BRSK2 BRWD1 BST2 BUB1B BUB3 BUD23 BZW1 C11orf24 C11orf68 C14orf132 C14orf93 C1D C1QBP C1orf216 C1orf54 C2CD3 C2CD5 C2orf68 C3orf18 C6orf62 C8orf33 CA6 CA8 CA9 CAB39L CABP1 CACFD1 CACNA1C CACNA1G CACNB4 CACNG2 CALCOCO1 CALCOCO2 CALML3 CALU CAMK1D CAMK2B CAMK2N1 CAMKMT CAMKV CAMP CAMSAP2 CAND1 CAP1 CAPN2 CAPN6 CAPRIN1 CARD10 CARF CARM1 CASC3 CASK CASP7 CASQ2 CAST CAVIN2 CBFA2T3 CBFB CBLC CBR4 CC2D1A CCDC102B CCDC121 CCDC177 CCDC92 CCL18 CCL19 CCL5 CCN1 CCN2 CCNA2 CCNB1 CCNB2 CCND1 CCNH CCNI CCNL2 CCP110 CCR2 CCR5 CCS CCT3 CCT4 CCT5 CCT8 CD151 CD164 CD19 CD200 CD209 CD247 CD27 CD28 CD320 CD40 CD44 CD46 CD59 CD68 CD74 CD84 CD86 CD9 CDC123 CDC14A CDC14B CDC20 CDC25B CDC42 CDC45 CDC6 CDCA3 CDCA8 CDH2 CDK1 CDK18 CDK2AP1 CDK2AP2 CDK4 CDK5RAP2 CDK7 CDKL1 CDKN2C CDKN3 CDON CDR2L CDV3 CDYL CELF3 CELSR2 CEMIP2 CENPA CENPF CENPT CENPU CEP170 CEP250 CEP68 CERS4 CES2 CETN2 CETN3 CFAP44 CFD CGGBP1 CHAD CHAF1A CHCHD2 CHD1 CHEK2 CHERP CHGA CHIC2 CHKB CHM CHMP3 CHMP4A CHMP6 CHPT1 CHRNA10 CHST1 CHUK CIDEC CKS2 CLASP2 CLCN6 CLDN11 CLEC16A CLEC1A CLGN CLIC2 CLINT1 CLK4 CLN8 CLPX CLTB CLTC CLTCL1 CLUH CMA1 CMC2 CNBP CNDP2 CNKSR1 CNOT1 CNOT7 CNP CNPY2 CNR1 COA1 COA3 COASY COG2 COG4 COIL COL5A3 COMMD3 COMMD4 COMMD8 COMP COPB1 COPB2 COPG1 COPZ1 COQ8A COQ9 CORIN CORO2B COX11 COX15 COX17 COX5A COX6B1 COX6C COX7A2 COX7A2L COX7B COXFA4 CPD CPED1 CPLANE1 CPLX2 CPNE3 CPSF7 CPT1A CPTP CRABP1 CRAT CRB1 CREB3 CREB5 CREBBP CREBL2 CRHBP CRK CRKL CRLF1 CRMP1 CRTAP CRY1 CRYBG2 CRYM CRYZ CSE1L CSK CSRNP3 CSRP1 CST6 CTBP1 CTC1 CTDNEP1 CTDSPL CTH CTNNA1 CTNND1 CTNND2 CTPS2 CTR9 CUEDC2 CUL2 CUL4A CUTA CUX1 CUX2 CXCL5 CXCL6 CXCR6 CYB561 CYB5B CYB5R2 CYBA CYBB CYC1 CYP26B1 CYP27A1 CYP2D6 CYP2R1 CYP3A4 CYREN DACT1 DAG1 DAGLA DAP3 DAPK3 DARS1 DAZAP1 DBN1 DCAF10 DCAF6 DCBLD2 DCPS DCTPP1 DDAH1 DDHD2 DDN DDT DDX11 DDX23 DDX25 DDX27 DDX3Y DDX47 DDX49 DDX5 DDX50 DDX54 DDX56 DEFB1 DENND5A DENR DEPDC5 DEPP1 DEPTOR DFFA DGCR2 DGKA DGKI DGKQ DHTKD1 DHX15 DHX16 DIO1 DIO2 DIPK2B DIS3 DKC1 DLD DLEC1 DLG2 DLG5 DLGAP1 DLGAP5 DMAC2L DNAAF5 DNAI4 DNAJA1 DNAJB1 DNAJB2 DNAJC13 DNAJC17 DNAJC4 DNAJC6 DNAJC7 DNAJC8 DNAJC9 DNM1L DNMT3A DNMT3B DNTTIP2 DOCK9 DPAGT1 DPEP2 DPM2 DPM3 DPY19L4 DPYD DPYSL3 DRAP1 DRC11 DRC3 DSC3 DSE DSP DSTN DTYMK DUS1L DUSP1 DUSP11 DUSP3 DUT DYNC1LI2 DYNLRB1 DYSF E2F1 EBNA1BP2 ECI2 EDF1 EDN1 EEF1A2 EEF2 EFCAB11 EFEMP1 EFHD1 EFNA5 EFNB3 EFR3B EGFL6 EGLN1 EHD2 EHMT2 EIF2B3 EIF2S2 EIF2S3 EIF3B EIF3E EIF3F EIF3K EIF3M EIF4B EIF4G2 EIF4H EIF5 EIF5A EIF5A2 EIF6 ELAVL1 ELF1 ELK1 ELK3 ELMO3 ELOA ELOVL1 ELOVL6 EMC6 EML1 EN1 ENC1 ENDOU ENO1 ENOPH1 ENTPD1 ENTPD7 EPB41L1 EPB41L2 EPB41L5 EPHA4 EPHB1 EPHB2 EPM2A EPRS1 EPS8L1 ERAP1 ERCC3 ERG ERG28 ERGIC2 ERH ERI2 ERICH1 ERLIN1 ERLIN2 ERN1 ESR2 ESRRA ETFB ETNK1 ETV3 ETV7 EWSR1 EXD2 EXOG EXOSC5 EXOSC7 EXOSC9 F2RL1 FABP5 FABP6 FADS1 FAF2 FAHD2A FAM107A FAM111A FAM114A1 FAM114A2 FAM162A FAM168A FAM216A FAM222B FAM53C FANCA FANCC FANCG FANCI FANCL FASTK FASTKD1 FASTKD2 FASTKD3 FBL FBN1 FBXL6 FBXO21 FBXO22 FBXO3 FBXO40 FBXO7 FBXW11 FBXW4 FCGBP FCHSD2 FCMR FCRL2 FDFT1 FDPS FEN1 FERMT2 FES FGD2 FGF12 FGF9 FICD FILIP1L FIRRM FKBP1A FKBPL FLT1 FLT3LG FLT4 FMO1 FN1 FNDC4 FOXD2 FOXE1 FOXK2 FRAT1 FRK FRMPD1 FRMPD4 FSTL1 FUCA1 FUT3 FUT8 FYN G3BP1 G3BP2 G6PD GAB1 GAB2 GABBR1 GABPB1 GABRA1 GABRA3 GABRA4 GADD45A GAL3ST4 GALNT7 GAMT GASK1B GATD3 GBX2 GCAT GCDH GCK GDAP1L1 GDAP2 GDF15 GDI2 GEMIN2 GEMIN6 GFPT2 GGA3 GGCT GGNBP2 GIMAP6 GINS1 GINS2 GINS3 GIPC1 GJA1 GJA5 GLB1 GLOD4 GLRX GLRX3 GMCL1 GMDS GMIP GMPR2 GNA13 GNAI2 GNAI3 GNAS GNG13 GNL3 GNL3L GNLY GOLGA3 GOLGA8H GOT2 GP5 GPAA1 GPALPP1 GPATCH1 GPATCH3 GPC3 GPC4 GPD1L GPER1 GPI GPKOW GPLD1 GPR132 GPR137 GPR161 GPR37 GPR63 GPRIN2 GPS1 GRB14 GRB7 GRHL2 GRIA1 GRIK5 GRIN2C GRINA GRK6 GRM1 GRM3 GRN GRPEL1 GRSF1 GSR GSS GSTM3 GSTM5 GSTP1 GTF2H5 GTF3C1 GTF3C4 GTPBP4 GTPBP8 GUCY1B1 GUK1 GYS1 H1-10 H2AC13 H2AZ1 H2BC11 H2BC21 H6PD HAAO HACD1 HACD2 HADH HARS2 HAS2 HAT1 HAUS5 HAUS6 HAX1 HBP1 HCCS HCN2 HDAC5 HDDC2 HDHD5 HEATR1 HEATR3 HECA HES2 HEY2 HGS HHEX HIC1 HIF1A HIF1AN HIGD1A HIP1 HIRIP3 HK2 HLA-F HLTF HMGCS1 HMGN2 HMGN3 HMMR HNRNPA2B1 HNRNPA3 HNRNPAB HNRNPR HNRNPUL1 HOXA1 HOXA11 HOXA2 HOXB2 HOXB6 HOXC10 HOXC13 HOXD11 HPCAL1 HPGDS HPSE HRK HSD17B10 HSD17B8 HSF4 HSPA14 HSPB1 HSPB3 HSPBAP1 HSPD1 HTATSF1 HTN3 HUWE1 HYAL1 HYOU1 IARS1 ICA1 ICAM2 ICAM3 ICE1 ICMT IDH2 IDH3A IDI1 IDUA IER3 IFI44 IFIT2 IFIT5 IFITM2 IFNAR1 IFNGR2 IFRD1 IFRD2 IFT140 IFT25 IGF2R IGFBP4 IGSF6 IK IL10RB IL11RA IL24 IL36R IL6R IL6ST ILF3 ILK IMP3 IMPA2 IMPACT IMPDH2 INA INKA2 INPP5B INPP5K INTS13 IP6K1 IPO5 IQGAP2 IQSEC2 IRAK1 IREB2 IRF7 IRX5 ISCA1 ISG15 ISG20 ISYNA1 ITCH ITGA10 ITGA5 ITGAV ITGB3 ITGB3BP ITGB5 ITGB7 ITM2C ITPKC ITSN2 JADE1 JADE2 JARID2 JCAD JMJD6 JPH2 JPT1 JUP KALRN KANSL1L KARS1 KAT2A KAT5 KAZN KBTBD4 KCMF1 KCNA5 KCNAB3 KCNB1 KCNC4 KCND1 KCNH6 KCNJ12 KCNJ15 KCNJ6 KCNJ8 KCNJ9 KCNMB3 KCNMB4 KCTD15 KCTD17 KCTD7 KDM1A KDM2A KDM3B KDM4B KDM5C KDM8 KDR KHDC4 KHDRBS1 KIAA0319 KIF11 KIF14 KIF15 KIF18A KIF18B KIF1B KIF1C KIF20A KIF21B KIF22 KIF23 KIF2C KIRREL1 KLF13 KLF8 KLHL18 KLHL22 KLHL25 KLHL3 KLKB1 KLRB1 KLRG1 KMO KNL1 KPNA2 KPNA3 KPNA4 KRABD4 KRR1 KRT10 KRT18 KRT19 KRT31 KRT32 KTN1 L3MBTL1 LAG3 LAMB2 LAMB4 LAMP2 LANCL1 LAP3 LAPTM4B LARP7 LARS2 LAT2 LBP LCAT LCOR LDAF1 LDB1 LDHA LDLR LDOC1 LEPR LFNG LGALS1 LGALS3BP LGALS9 LHCGR LHPP LIF LILRA5 LIN7C LLGL2 LMNB1 LMO3 LNPEP LONP1 LPAR6 LRIG1 LRIG2 LRP10 LRP2 LRPAP1 LRRC1 LRRC14 LRRC15 LRRC17 LRRC20 LRRC32 LRRC47 LRRC8D LRRK1 LRRN2 LRRTM4 LSM1 LSM2 LSM3 LSM4 LSM5 LSM7 LSM8 LSS LST1 LTA4H LTBP3 LTBP4 LTF LY6E LY6H LY75 LYRM4 LZTFL1 MACF1 MACO1 MACROD1 MACROH2A1 MAD2L1 MAG MAGED1 MAGED2 MAGEL2 MAK16 MALL MAN2C1 MAP2 MAP2K2 MAP3K7CL MAPK1 MAPK1IP1L MAPK6 MAPK8IP2 MAPK9 MAPKBP1 MAPRE3 MAPT MARCKS MARCKSL1 MAT2B MATN2 MATR3 MAZ MB MBD2 MBNL1 MBOAT7 MBTD1 MBTPS1 MC4R MCAT MCCC2 MCM2 MCM3 MCM4 MCM6 MCM7 MCRS1 MCTP1 MCTS1 MCUR1 ME1 ME2 MECP2 MECR MED1 MED12 MED15 MED17 MED20 MED22 MED24 MED8 MEGF6 MEGF8 MEIS2 MEPCE MEST METTL1 METTL13 METTL16 METTL9 MEX3C MGAT2 MIF MIS12 MIS18A MKRN2 MLEC MLF2 MMADHC MME MMP24 MMP27 MMP9 MNAT1 MNS1 MOG MPP1 MPRIP MRFAP1L1 MRM3 MRPL11 MRPL12 MRPL13 MRPL19 MRPL2 MRPL20 MRPL23 MRPL3 MRPL33 MRPL34 MRPL35 MRPL46 MRPS10 MRPS12 MRPS16 MRPS18B MRPS2 MRPS33 MRPS35 MRPS7 MRTFB MS4A6A MSMO1 MSN MSRB2 MTA1 MTAP MTCH2 MTCL2 MTERF3 MTHFD2 MTMR2 MTO1 MTRF1 MTSS2 MXD4 MXI1 MXRA7 MXRA8 MYC MYCBP MYCL MYH10 MYH9 MYL12B MYO1B MYO7A MYRF MZF1 MZT2A N4BP2L1 NAA16 NAALAD2 NAB1 NAB2 NABP1 NALF2 NAP1L1 NAP1L2 NAT10 NAT9 NCAM1 NCAPD3 NCAPH NCBP1 NCF2 NDC1 NDC80 NDRG2 NDRG3 NDUFA1 NDUFA3 NDUFA9 NDUFAF4 NDUFB1 NDUFB2 NDUFB4 NDUFB6 NDUFB7 NDUFS3 NDUFS4 NDUFS6 NEB NECTIN3 NEIL3 NEK1 NEK4 NELFCD NELFE NETO2 NEUROD2 NFASC NFATC1 NFE2L2 NGDN NGFR NHERF2 NID1 NIPA2 NIPSNAP1 NISCH NIT2 NKAIN1 NLGN4Y NMD3 NME4 NME6 NMI NOAZFP NOCT NOD1 NOL11 NOLC1 NOP56 NOSIP NOTCH4 NPC2 NPDC1 NPIPA1 NPLOC4 NPM1 NPM3 NPRL3 NPTXR NPY NPY1R NQO1 NQO2 NR1H2 NR1H3 NR2F6 NR4A1 NRBF2 NRDC NRGN NRIP1 NRTN NSA2 NSD2 NSUN6 NT5C NT5DC2 NT5E NTAN1 NTSR2 NUAK1 NUBP1 NUCKS1 NUDC NUDT11 NUDT6 NUP210 NUP37 NUP58 NUP62 NUP85 NUP88 NUSAP1 NVL NXPH3 ODC1 ODR4 OGFOD1 OGT OIP5 OLR1 OMD OR12D3 ORC2 ORC4 ORC5 ORC6 ORM1 OS9 OSBP2 OSBPL10 OSGIN1 OSGIN2 OSMR OTUB2 OTUD4 OVOL2 OXSM OXSR1 P3H1 P4HA1 P4HA2 PA2G4 PAAF1 PABPC4 PACS1 PAFAH1B1 PAFAH1B3 PAFAH2 PAICS PAK5 PALB2 PAM PAMR1 PANK3 PANK4 PAOX PAPOLA PAPSS1 PARD3 PARD6A PARK7 PARM1 PARP2 PASK PATJ PBK PCBD1 PCBP1 PCBP2 PCBP4 PCCB PCDH17 PCDH7 PCDH8 PCDHA9 PCDHB11 PCGF2 PCID2 PCIF1 PCK1 PCK2 PCM1 PCMTD2 PCNA PCNX2 PCOLCE PCTP PCYOX1L PCYT1B PDCD11 PDCD1LG2 PDCD2 PDCD5 PDE1B PDE1C PDE6B PDGFC PDHA1 PDIA5 PDK2 PDLIM1 PDLIM2 PDLIM4 PDLIM7 PDS5A PDSS1 PDXDC1 PDYN PDZD8 PECR PEF1 PEG10 PEMT PEX11B PEX16 PEX5L PFDN2 PFDN6 PFKL PFKP PFN2 PGAM1 PGK1 PGM1 PGM5 PGRMC1 PGS1 PHACTR1 PHB1 PHB2 PHF21A PHF24 PHGDH PHKA2 PHKG2 PHLDA1 PHTF2 PI3 PIGO PIGP PIK3C2B PIK3IP1 PIN1 PINK1 PIP4K2B PIP5K1A PITPNC1 PKIG PKM PKMYT1 PKP4 PLA2G3 PLA2G4C PLA2G6 PLA2R1 PLAGL2 PLCG1 PLCH2 PLCL1 PLD1 PLD2 PLEK PLEKHA4 PLEKHG6 PLEKHH3 PLOD2 PLP2 PLS1 PLSCR3 PLVAP PLXNB2 PMEL PMEPA1 PML PMP2 PMPCA PMPCB PMS1 PNN PNP PNPLA2 PNPO PNRC1 PODXL2 POFUT1 POLA1 POLD1 POLDIP2 POLE POLE2 POLE3 POLL POLQ POLR2G POLR2H POLR2I POLR2L POLR3D POLR3G POLR3K POMGNT1 POP5 POP7 POR PPA1 PPARA PPARG PPFIBP1 PPIA PPIC PPIH PPM1B PPM1E PPP1CA PPP1CC PPP1R14B PPP1R17 PPP1R37 PPP1R3C PPP1R7 PPP1R8 PPP1R9A PPP2CB PPP2R1B PPP2R2A PPP2R2B PPP2R3A PPP2R3C PPP3CC PPRC1 PRAF2 PRAMEF10 PRC1 PRDM2 PRDX1 PRDX3 PRDX4 PRIM1 PRIM2 PRKAG1 PRKCI PRKCSH PRKD3 PRKDC PRKX PRMT1 PRNP PROCR PRORP PRPSAP2 PRR14 PRR36 PRSS12 PRSS23 PRUNE2 PSD PSEN1 PSEN2 PSIP1 PSKH1 PSMA1 PSMA3 PSMA5 PSMA7 PSMB5 PSMB8 PSMC6 PSMD1 PSMD11 PSMD4 PSMD7 PSMD9 PSME3 PSMF1 PSORS1C2 PTAFR PTBP3 PTCD2 PTCD3 PTCH1 PTCH2 PTDSS1 PTGES2 PTGFR PTK2 PTK2B PTK6 PTMA PTOV1 PTP4A1 PTP4A2 PTPN7 PTPRB PTPRCAP PTPRD PTPRK PTPRN PTPRT PTRH2 PTTG1 PUF60 PUM1 PUM2 PUS3 PUS7 PYCR3 PYGL PYGO1 QDPR QPCT R3HCC1 R3HDM4 RAB11B RAB32 RAB3GAP1 RAB40C RAB5C RABEPK RABGAP1 RAC2 RAC3 RACGAP1 RACK1 RAD50 RAD51 RAD9A RADX RAE1 RAF1 RALBP1 RAMP2 RAN RANBP1 RANBP3 RANBP6 RAP1GDS1 RAP2C RAPGEF5 RARA RARS1 RASAL1 RASGRP2 RASSF8 RBBP4 RBFA RBM23 RBM25 RBM26 RBM3 RBM39 RBM41 RBMS3 RBMX RBMX2 RBPJ RBPMS RCAN1 RCN1 RDH5 RECQL RECQL5 REEP4 REEP5 RER1 RERE RERGL REST RETREG2 RETREG3 RFC2 RFC5 RFTN1 RFX3 RFXANK RGCC RGS1 RGS19 RGS5 RHEB RHOB RHOBTB2 RHOBTB3 RHOF RHOT2 RIF1 RIOX2 RMND5B RNASEH1 RNASEH2A RNF114 RNF130 RNF138 RNF141 RNF208 RNF38 RNH1 ROBO4 ROGDI ROR2 RORC RPA1 RPA3 RPF1 RPGRIP1L RPH3AL RPL11 RPL14 RPL19 RPL23A RPL24 RPL26 RPL27 RPL27A RPL28 RPL30 RPL32 RPL35 RPL36 RPL36AL RPL37A RPL6 RPLP0 RPLP1 RPLP2 RPN1 RPN2 RPP30 RPRD2 RPRM RPS12 RPS13 RPS15A RPS19 RPS2 RPS21 RPS23 RPS27 RPS29 RPS3A RPS4X RPS4Y1 RPS6KA6 RPS7 RPS8 RPS9 RPSA RRAGC RREB1 RRM2 RRP1B RRP7A RSAD1 RSRC1 RTCA RTF1 RTN2 RTN3 RTRAF RUFY1 RUNDC3A RUNDC3B RUSC2 RUVBL2 RWDD1 RWDD2B RYR3 S100A10 S100A11 S100A13 SACS SAMD4A SAMD4B SAMSN1 SAP30BP SCAF8 SCAMP3 SCAND1 SCAPER SCARB2 SCG5 SCN1B SCN2B SCNM1 SCNN1D SCPEP1 SCRIB SCRN3 SDC1 SDF4 SDHB SDHC SDR39U1 SDS SEC11A SEC16A SEC23IP SEC24A SEC24C SEC61A1 SEC61B SEC62 SECISBP2 SEH1L SELENOT SELL SEMA3A SEMA3F SEMA4D SEMA6B SEMA6C SEMA6D SENP6 SENP7 SERBP1 SERGEF SERINC1 SERINC3 SERPINA7 SERPINB1 SERPINB13 SERPINB6 SERPINB8 SERPING1 SERPINH1 SETD5 SEZ6L SF3A2 SF3B2 SF3B3 SFPQ SFXN1 SGK2 SGSM2 SH2D2A SHB SHCBP1 SHLD2 SHOC2 SHROOM2 SIGMAR1 SINHCAF SIVA1 SIX1 SKAP1 SKIC2 SKP1 SKP2 SLA SLAMF8 SLBP SLC12A8 SLC14A2 SLC15A2 SLC16A1 SLC16A3 SLC1A1 SLC1A2 SLC20A2 SLC25A15 SLC25A28 SLC25A5 SLC27A2 SLC2A11 SLC2A5 SLC2A6 SLC2A8 SLC35A1 SLC35B1 SLC35F2 SLC35F6 SLC38A12 SLC38A7 SLC39A14 SLC3A2 SLC47A1 SLC4A2 SLC4A3 SLC5A6 SLC6A13 SLC7A1 SLC7A10 SLC7A4 SLC7A8 SLC8A1 SLC8A2 SLC9A7 SLCO2A1 SLIRP SLIT2 SLK SLPI SMAD1 SMAD2 SMARCA4 SMARCB1 SMARCD2 SMARCE1 SMC1A SMC2 SMC4 SMC6 SMG5 SMG6 SMIM7 SMO SMS SMTN SMUG1 SMURF2 SNCAIP SNCG SNF8 SNIP1 SNPH SNRK SNRPF SNRPG SNRPN SNTA1 SNU13 SNUPN SNW1 SNX11 SOAT1 SOD1 SOD3 SON SORBS2 SOX21 SOX3 SOX4 SP1 SP140L SP2 SP3 SPA17 SPACA9 SPAG1 SPARCL1 SPC25 SPCS1 SPDEF SPDL1 SPG21 SPIN1 SPON1 SPR SPRED2 SPRR1B SPRY1 SPTAN1 SPTBN1 SPTBN5 SPTLC1 SPTLC2 SQSTM1 SRF SRGAP3 SRP54 SRP72 SRPK1 SRPRB SRPX SRR SRRM2 SRSF3 SRSF5 SRSF7 SS18 SS18L2 SSBP1 SSNA1 SSR1 SSRP1 SST ST14 ST18 ST3GAL4 ST8SIA3 STARD5 STAT3 STAT5A STEEP1 STIL STK10 STK24 STK26 STK38L STMN1 STRAP STUB1 STX6 STXBP3 STYK1 SUB1 SUGCT SULF1 SULT1B1 SULT2B1 SUOX SUPT16H SUPT20H SUPT6H SUPT7L SUPV3L1 SUSD5 SUZ12 SYF2 SYNPO SYPL1 SYT1 SYT5 SZT2 TAB2 TAC1 TACC1 TACC3 TAF1 TAF13 TAF1B TAF5 TAF9B TAGLN3 TALDO1 TANC2 TAOK3 TARBP2 TARS1 TAS2R16 TASOR2 TATDN2 TBC1D17 TBCB TBP TBX5 TBX6 TCEAL2 TCF4 TCF7L2 TCIRG1 TCN1 TCN2 TCTN3 TDP1 TDRKH TELO2 TENT4A TES TESC TESK1 TET3 TEX261 TEX30 TFAP2A TFB2M TFCP2L1 TFDP1 TFPI TFPI2 TGFB1I1 TGFBR1 TGIF2 THBS1 THNSL2 THOC6 THRA THTPA THY1 TIAL1 TICAM1 TIMCC TIMELESS TIMM17A TIMM23 TIMM9 TIMP2 TIMP3 TIPIN TJAP1 TLE4 TLE5 TLK2 TLR3 TLR6 TM2D1 TM6SF1 TM9SF2 TMA16 TMCC1 TMCC2 TMCO1 TMED2 TMED3 TMED5 TMEM109 TMEM11 TMEM126B TMEM132A TMEM151B TMEM177 TMEM185B TMEM222 TMEM223 TMEM254 TMEM258 TMEM259 TMEM260 TMEM33 TMEM35A TMEM45A TMEM53 TMEM63A TMEM8B TMEM97 TMX1 TMX2 TNFAIP6 TNFRSF10D TNFRSF11A TNFRSF12A TNFSF13 TNIP1 TNK1 TNKS TNNI3 TNNI3K TNNT1 TNPO1 TNS3 TNXB TOLLIP TOM1 TOM1L2 TOP2A TOP2B TOR1A TOR1B TP53BP1 TP73 TPBG TPI1 TPM1 TPM2 TPM4 TPO TPRA1 TPSAB1 TRA2B TRADD TRAF2 TRAIP TRAK1 TRANK1 TRAP1 TREM2 TRIB1 TRIB2 TRIM14 TRIM27 TRIM28 TRIM29 TRIM3 TRIM32 TRIM62 TRIM68 TRIP13 TRMT1L TRMT61A TRMT61B TRMU TRO TROAP TRPC6 TRPM1 TSC1 TSC22D1 TSC22D2 TSEN34 TSHZ2 TSKS TSKU TSLIG2 TSPAN14 TSPAN15 TSPAN2 TSPAN4 TSPAN6 TSPOAP1 TSPYL1 TSR1 TST TTBK2 TTC13 TTC19 TTC27 TTC3 TTC38 TTK TTLL3 TTLL7 TTPAL TUBA1A TUBA1B TUBA4A TUBA8 TUBB2B TUBB3 TUBB6 TUBG1 TUBG2 TUBGCP4 TULP3 TWF1 TWF2 TWIST1 TXLNA TXLNG TXNDC9 TXNRD1 TYMS TYROBP TYRP1 UAP1 UBA2 UBA52 UBAP2L UBB UBE2C UBE2D4 UBE2G1 UBE2G2 UBE2K UBE2L6 UBE2M UBE2N UBE2S UBE3C UBFD1 UBOX5 UBR4 UCK2 UFL1 UFSP2 UGCG UGGT2 UGT8 ULK1 UMPS UNG UNKL UQCC1 UQCR10 UQCRFS1 UQCRH URM1 USP1 USP14 USP2 USP22 USP25 USP27X USP33 USP46 USP48 USP49 USP7 UTP18 UTP3 UTP6 VAMP1 VAMP3 VAMP7 VAPA VARS1 VASH1 VASP VAT1 VCL VCP VDAC1 VDAC2 VDAC3 VEGFA VEGFD VEZF1 VIM VIPR1 VPS26C VPS28 VPS35L VPS4A VPS4B VRK1 VSTM4 WAC WASHC4 WBP4 WDFY3 WDR12 WDR59 WDR6 WDR77 WDR82 WHRN WIPF2 WIPI1 WNT11 WNT7A WSB2 WTAP XBP1 XDH XPNPEP2 XPO1 XPO6 XRCC1 XRCC5 XYLT2 YARS2 YBX1 YBX3 YIF1A YIPF3 YKT6 YME1L1 YOD1 YTHDF2 YTHDF3 YWHAB YWHAE YWHAH YWHAQ YWHAZ ZBED2 ZBTB16 ZBTB3 ZBTB38 ZBTB43 ZC3H4 ZCCHC24 ZDHHC17 ZDHHC18 ZDHHC6 ZDHHC7 ZEB1 ZER1 ZFP36L2 ZFP69B ZFPM2 ZFYVE21 ZFYVE9 ZKSCAN1 ZKSCAN8 ZMAT3 ZMAT5 ZNF10 ZNF106 ZNF107 ZNF140 ZNF142 ZNF146 ZNF154 ZNF174 ZNF195 ZNF211 ZNF215 ZNF22 ZNF225 ZNF227 ZNF234 ZNF250 ZNF254 ZNF304 ZNF32 ZNF34 ZNF354A ZNF384 ZNF391 ZNF394 ZNF395 ZNF423 ZNF451 ZNF500 ZNF550 ZNF562 ZNF606 ZNF609 ZNF623 ZNF638 ZNF667 ZNF668 ZNF672 ZNF688 ZNF7 ZNF711 ZNF74 ZNF79 ZNF804A ZNF84 ZNRD2 ZSCAN12 ZSCAN9 ZSWIM1 ZWILCH ZXDC ZYX
